Paper: PMC6201382 (part 1 of 2)
Source: Rummagene, which extracts columns of genes from supplementary tables. Genes are given as human symbols even where the study used another organism, and not in the table's order.

Column: JCMM-22-5743-s010.xlsx-Sheet1-Gene_Symbol; JCMM-22-5743-s009.xlsx-0_01-Gene_Symbol
Caption: < 0.01 and mapping number > 5. Therefore, 11 hub genes were filtered (Table **S6**)  Click here for additional data file
Genes (11): COL1A2 MMP1 THBS1 COL1A1 FBN1 ATP4A MYOC SPARC PLAU COL2A1 COL4A1

Column: JCMM-22-5743-s007.xlsx-Sheet1-Name
Caption: screen out precise and robust DEGs with 140 significantly up‐regulated and 206 down‐regulated (Table **S3**)  Click here for additional data file
Genes (341): CYP2C8 SPINK1 AKR1C1 KLF4 MMP11 GGT6 SMIM24 SCGB2A1 COL11A1 PBK COMP KLK11 ALDH3A1 TMEM171 ERO1B LDHD ADHFE1 LIFR ISLR CHIA SERPINE2 SPINK7 TMEM176A FCGBP ELAPOR1 TRIM29 REG1A B3GNT6 XK CEACAM6 PLA2G1B MT1E ADH7 KCNJ13 FAP GREM1 GPNMB ENTREP1 CPXM1 KLK6 PLA2G7 SULT1C2 LTF SLC26A9 SERPINH1 TENT5C SELENBP1 UGT2B15 KRT23 C6orf58 PKIB GUCY1A1 ADAM28 CHGA ZNF385B ADGRG2 ALDH1A1 OLFM4 SIDT2 TNFRSF11B AZGP1 ADRB2 SLC5A5 ASPN CXCL9 ADTRP SIGLEC11 GATA5 FA2H B3GAT1 COL10A1 EPN3 PRRX1 TFF1 C3 FGA RAB27B C16orf89 PLAAT2 THBS2 CYP3A5 ATP4B MYRIP CHRDL2 DUOX2 CAPN9 ITGBL1 SFRP2 SLC19A3 GC TMED6 SLC9A2 CTSB PGA4 HYAL1 MMP3 SPARC IRX3 KCNJ16 FUT9 DGKD SERPINE1 PMEPA1 CDH17 FBP2 ALDOB RASSF6 ASB11 ESRRG SFRP4 HPGD ACER2 TPX2 ETV4 CHI3L1 CKM SPTSSB FNDC1 FAM3B ST6GALNAC1 MMP7 THY1 GKN1 DPT COL2A1 IL1R2 MAMDC2 AKR7A3 CCNB2 COL6A3 F2RL2 COL5A2 PIK3C2G SCNN1B TMEM238L PDIA2 FBXL13 KLHL23 CLDN1 AQP4 SLC60A1 TGFBI CYSTM1 THBS1 CWH43 CLRN3 NOX4 FAR2 POU2AF1 SOSTDC1 PLLP AKR1B10 PLA2G2A UPK1B AHNAK2 ANXA10 IGFBP7 RAP1GAP EDNRA CKB CST2 APOBEC2 ATP4A LAIR2 VSIG2 HOMER2 MYB COL12A1 DTL CA2 SCNN1G HDC CLDN7 CYP2C18 TRIM50 TREM2 CLIC6 PSCA SULF1 GKN2 MSLN THBS4 ECT2 LUM BGN LIPG RDH12 MFAP2 CA9 FBN1 TIMP1 ARL14 CAMK2N1 ANG RAB31 TNFRSF12A PGC CDK1 TCN1 LY6E HKDC1 VCAN GPRC5A CLDN2 VIL1 HOXB7 PLEKHS1 CKMT2 PBLD OLFML2B SPP1 GUCA2B CLDN3 MAP7D2 CYP2C19 COL1A1 TOP2A B4GALNT3 SLC1A2 GPT2 MMP12 RARRES1 PDILT MUC17 FMO5 COL4A1 CTSE CDH11 DNER HEPH MLPH FN1 MSMB ADH1C SSTR1 MT1H CNTD1 VILL SULT1B1 SLC2A12 GPER1 VSTM2A KIF23 SYTL5 ORM2 PTPRZ1 SERPINF1 OLR1 AMPD1 TYROBP GASK1B SST CCKAR GPRC5C CXCL10 MSR1 ANLN CKS2 CST1 JCHAIN CXCL17 ARPC1B SH3GL2 LYPD6B CTHRC1 COL3A1 CTSK CCKBR PLAC8 VSIG1 BCAS1 GPX8 APLP1 TNFRSF17 MT1M KCNJ15 ESM1 RNASE1 TFF2 INHBA CARNS1 CXCL1 TFCP2L1 S100A10 S100P GHRL TRIP13 CDH3 IL32 CLDN18 ADH1A COL1A2 PIGR ITPKA GPR155 NID2 WNT2 ANXA13 GSTA1 CTSL CYP2C9 CXCL8 NUF2 CCL18 PLAU MYOC CPA2 MUCL3 LIPF MT1G SERPINB5 ETNPPL IRX2 SULF2 NRG4 SRPX2 CEMIP IGFBP2 CAPN13 KCNE2 SMIM5 CLDN4 PXMP2 ACADL SULT2A1 AKR1B15 ALKAL2 AADAC GSTA3 GCNT1 SLC28A2 MMP1 MAL KRT20 FCER1G CHGB TMPRSS2 TREM1 PI3 COL8A1 REG3A

Column: JCMM-22-5743-s006.xlsx-GSE19826-Gene
Caption: normal samples. Significant DEGs were then filtered out from each GEO data set (Table **S2**)  Click here for additional data file
Genes (869): CKMT2 ITGB1BP2 RAD54L EDDM3A MYOC TPCN2 MLN COL4A6 ANO5 SGK1 FMNL3 MT1G CDH2 PALM3 HOMER2 MAMDC2 NOTCH3 INSIG1 CA9 ZNF335 AMPD1 AGT RGL3 AKNAD1 TRABD2A DEPTOR LINGO2 SCARF2 CYSTM1 PCOLCE SMIM24 SPOCK1 COL16A1 ACADL SLC14A1 RASSF6 MAP3K21 ALKAL2 CHRM3 OLFML2B SST PM20D1 PNLIPRP2 IL37 SLC39A10 ENPP4 AHCYL2 CCDC196 PRAM1 MIB2 ELAPOR1 LYPD5 SELENBP1 HRH1 CELA3B RARS1 SMPD3 PXMP2 PTPRN2 RAB26 THAP10 CPXM1 MYRF DCAF12L1 TOX KCNJ16 TMEM158 MUCL3 NTN4 STYK1 COL3A1 ASB11 DDB2 AKR7A3 MFAP2 GRM5 FAM161A IGFBP7 GBGT1 SH3RF3 ACP4 GUCA1C NUDT1 MTURN ALDH6A1 SLC6A1 GRAMD1B ERO1B CST6 TTYH3 THY1 PRR15L ISM1 BST1 TMEM92 GSTA3 UTY IGFALS THSD7A TMEM121B PAQR5 CRISPLD1 H1-3 LRP1 PKP1 SIDT2 KIAA1191 PCDHB8 ZP1 CSH1 S100A3 ANKRD22 DRD5 CA4 NEK2 PBLD ENPP6 PRKX GLUL VASH1 PPP4R4 CTHRC1 ZBTB7C FOXD1 EGR2 SERPINH1 STARD10 CCKBR VSIG2 CDC25B NRXN2 ARPC1B CILP SLITRK6 COBL CHRM4 CCDC159 B3GNT6 TLCD4 PLA2G7 REG1A IQGAP2 RRP9 CNGA1 TFPI VRTN UGT2B15 OLFM4 PKIB PLA2G2C PFKFB4 FMO5 ADHFE1 EDN1 ARX OLR1 SMIM29 SLC26A9 GUCY1B1 SH3GL2 CCDC169 TKT COMP SLC29A2 BNIP3 MMP11 KIF21B ITGA5 RAP1GAP2 F2R MDFI AEBP1 FRMD1 NTM LTB4R2 DGKH HBE1 DUSP21 ATP4B APOC1 CAPN9 ST6GALNAC1 PPARGC1A ADGRG2 ILDR1 ERLN CHGB ANGPTL2 NAV3 ADTRP OASL WASF3 DUSP19 AMIGO2 CYB5R1 RNF212B FUT9 ADH6 HPGD ANXA9 EPB41L4B TGFBI TRIM65 IGF2BP3 HDC HEYL NRG4 RNLS ASXL3 MYOZ3 ZDHHC2 RBL1 RAB27A ADAMTS12 KLHDC7A RDH16 ANOS1 IL1R2 OSR2 CLCNKB CEMIP STEAP1B PLLP KCNJ8 EIF5A2 RGMB SMYD5 DPYSL3 ENO1 OXCT1 DOK5 PEX7 MSX1 KITLG GPRC5B ADAMTS6 COL11A1 COL1A1 LIMCH1 SKI WIPF3 KIAA1755 LIPH ANXA13 TMPRSS6 DNM1 UPP1 NRP2 AVPR1B CLTRN INTS1 BEX5 BHLHE41 FNDC5 ALAD COL1A2 NNMT ITGBL1 KLK10 TENM4 RAP1GAP NID2 ETNPPL ELOVL5 CEACAM6 SEMA3B CHI3L1 KIF12 NOX4 KCNE2 KRT7 KCNQ5 SLFNL1 SPMIP10 CHIA IRX2 SLC12A4 ANGPTL3 VCAN TMED6 DNAJC5G PALD1 MT1E MT1M GNAO1 CST2 TREML4 LLGL1 LIPG LCN6 FOXC2 PTGER3 FAM124B FJX1 PADI2 COL6A2 RASSF10 ANKRD29 ASGR2 TFAP2A PLPP7 COBLL1 CCBE1 CLDN1 ELOVL2 CRACD TWIST1 BOC ZNF703 IFNL2 SH2D6 DUSP10 FMO1 VAC14 DEPDC1B DNAJC6 USH1G S100A10 CYP2S1 RCN1 PADI1 P4HA3 ECI2 SRPX2 PSAPL1 CHST1 APOE SOWAHA GRIN2D THBS2 JHY HES4 MELTF TPD52L1 SYBU TPD52L2 PPFIBP2 KCNJ13 KLK11 STX12 OSCAR SYTL5 CCL22 PRDM16 TNFSF11 FBXL13 TEAD4 TMEM116 CCDC102A CHRDL2 SLC37A2 ADGRE1 PCDHB14 PDX1 APLP1 MT1HL1 KRT80 DIPK1B ANXA10 FOXN4 GPR155 SLC60A1 ERBB4 MMP7 COL5A1 MCF2L2 ADAM28 SPAG5 RARRES1 ADISSP MMD EPN3 SERTM1 SLC6A13 RTKN IGFBP4 AKR1B10 ENTREP1 NNT RNF128 PTPRT LEPR GUCA2B HAVCR2 HTRA3 TBXAS1 ANAPC2 PLXNB1 SH3BGRL2 DPYS ARHGEF37 SPINK2 KLHL23 ACTN1 SMIM5 MUC5AC COL5A2 ANPEP ATP4A NECTIN3 SLC1A2 COL10A1 DIAPH3 EPHB3 TFF1 CYP2C18 RIMS3 KIAA1586 ANG PLCXD3 SDS ACAT1 PLA2G1B PLAU TFR2 IRS4 UMAD1 LEF1 RNASE4 MAST1 TSPAN16 NKX2-3 ZNF85 APOF XK PKNOX2 PMEPA1 LGI2 THBS4 HOXC5 HS3ST3A1 SHROOM3 FAM107B EDNRA MYRIP VSTM2A CHSY3 CLDN7 RPS6KA6 KIR2DS4 GRIP2 SIGLEC11 BHLHE22 ATP11A MAP7D2 TMT1A B4GALNT3 ENG TGM2 KIF26B TNFRSF4 PPP2R3A RRAGD CLEC12A TMEM37 MFGE8 ZNF358 ADAM12 GATA4 GCNT2 ADAMTS14 SLC2A12 NES CPA2 ADRB2 APOBEC2 PDILT SVIP GHR EMILIN1 ASTN1 RAB27B PRLH PRRX1 ACTC1 SOSTDC1 ADA CD300LF CLNK LRRC69 PCED1B FAP PGC HKDC1 SLC9A2 SORBS2 TENM3 CLEC4G RNF144A CDA TSPAN12 COL18A1 SCGB2A1 MATCAP2 GKN2 TMEM161B LYPD1 TDO2 C1orf116 PDGFRB SLC7A8 IL24 PAPLN PTGDR2 KLF15 SFRP2 DNER REEP6 RNASE1 ARHGEF33 C3 CCDC80 SERHL2 MPC1 KLHL25 CEBPB SLC16A10 FLNA RGN TFF2 C16orf89 BLACAT1 SEMA3D RAB31 TMEM266 HTRA1 SH3RF2 CKM FNDC1 SIRPA RORC IP6K3 ACKR4 LDHD TYR KLHL29 GPNMB LDHB GABRB3 SULF1 GULP1 PMCH PON3 PELI2 GALNT5 ALDH1A3 LCAT COL12A1 GATA5 SMIM11 CBX2 CMTM4 ADAMTS2 H2BC11 SERPINE2 SPINK7 GPX3 PHYHD1 ATP10A BPIFA3 SPP1 FSTL1 COL6A3 HEPH PTPRZ1 ASPN AGXT LYPD6B MAP3K10 RCN3 MAGI3 HOXA3 PDGFD SPATA9 PLEKHO1 TRIM50 YIF1B HOXA10 CNGB3 NFKBIL1 HOXA1 MEST TAFA5 SLC16A7 LGALS1 PWWP3B ADAP1 COQ8B KIAA1958 PNPLA7 TTC6 KIT EPPK1 ARHGAP45 ESRRG BCAT1 EREG GPER1 CDCA5 LPCAT1 GSTA4 MTARC2 SULF2 ANTXR1 CCN4 IGFBP2 CLDN2 ITGAX BHMT RAB11FIP2 PPP1R36 P3H4 GRIA4 KRTAP2-1 MYL1 IL11 DPT MAJIN PLIN5 SERPINI1 BGN TCN1 ENPP5 XYLT2 SPHK1 CASZ1 SCIN HOXA13 HOXB7 CWH43 AVP TYMP GREM1 CTXND1 SOX11 DUOX1 ID4 TMEM171 SERPINA1 ULBP2 ESM1 FA2H LOXL2 TMEM220 FAM20A GRAMD1C CLIC6 COL4A5 GPRC5C MCM5 TMEM100 S100A2 RHD EFNA2 COL2A1 TUBB1 TLR3 GKN1 CXCL17 FGD4 EHBP1L1 LUM TRIM29 LRRC66 MAOA C1orf54 FCRLB LIFR NRK B3GAT1 SCNN1G RND1 SCARB1 IRX3 LRP8 CTSE ESRRB HTR1E BCL2L10 CYP3A43 NOSTRIN ARHGAP4 NCAM1 TIMP1 MATN3 TMEM238L CNTD1 CNTN3 THBS1 UBL3 NR5A2 ALDH1A1 MAL LNX1 ONECUT2 CAMK2N1 E2F3 FABP3 CCN6 CLRN3 CYP3A5 CAB39L LIPF SGO2 DPEP3 ATF7IP2 HSPA6 CHGA GGT5 ATP8A1 CLDN4 SFRP4 HHIP PRKACB UNC119 BICC1 LRFN4 KLF16 AUH ECHDC3 CDH3 NUCB2 CYP4X1 SLC4A4 SEMA7A CST1 C9orf152 ISLR SCN3A SLC41A2 S100A4 FBP2 OSM DOC2B SCNN1B INHBA SLC25A4 SIAH3 AHR SERPINF1 SCGN SPARC EPHB1 AKR1C3 CABP1 CA2 PCSK5 CACNA1E MT1F AZGP1 RDH12 THOC6 CBLC PDIA2 HOXC10 FBN1 PES1 PACRG ELFN2 MLLT11 MAGI1 LUZP4 GRK7 CD9 ALDH3A1 CKB ZNF57 ETFDH SSTR1 HYAL1 MEIS3 LIF CCND2 ADH7 CLDN3 SERPINA2 ASGR1 PFDN4 PARPBP SHISA6 PLA2R1 GHRL SLC17A4 TOP1MT CSHL1 MASP1 FN1 RSPH6A FOXS1 ARHGEF28 COL8A1 GUCY1A1 C10orf62 TMEM125 RDH8 IL19 CAPN13 ZNF423 PRSS58 PKDCC SLC10A3 ZNF251 FAM13A NABP1 UPK1B GRIA3 PLAC8 DHRS7 CARNS1 HMGN5 KRT33B FKBP10 OTOF CCDC110 ZNF385B DGKZ ACSM3 SULT1B1 FZD2 NEURL1B SLC19A3 DGKD SALL4 GPT2 PIERCE2 PODXL CBS ODAM TNFSF4 CLEC11A PAIP2B CYP27A1 CTSK CGNL1 SLC27A5 SGPP2 TCEAL2 TMPRSS2 WASF1 ETFRF1 KCNJ15 GCNT1 MICALL1 TNFSF9 CST4 CDH11 MDK PSCA COL4A2 CTH ZNF169 SBSPON CCKAR TCEA3 RUBCNL PTER VSIG1 SPATA17 NR2E3 PLPPR4 FAM3B RAI14 SLC38A5 ACVR1C C1orf210 NR6A1 NOVA2 GDF15 UBE2QL1

Column: JCMM-22-5743-s006.xlsx-GSE26942-Gene
Caption: normal samples. Significant DEGs were then filtered out from each GEO data set (Table **S2**)  Click here for additional data file
Genes (174): JCHAIN ST6GALNAC1 SOSTDC1 POSTN CEMIP SPP1 CHIA ETNPPL FBP2 TIMP1 MT1F ESRRG ISG15 PSCA ELAPOR1 PIK3C2G DAP3 CPA2 IRX2 IRX3 TMT1A TNFRSF12A TENT5C CAMK1G KIT TRIM50 PGA3 RAP1GAP ADH1A CHGA ITGA5 FNDC1 IFI6 SCGB2A1 COL9A2 CLDN1 SULT2A1 P2RX6 CA2 ADA FA2H CLCNKA GPER1 MMP24 COL8A1 SERPINE2 DEPP1 LYPD6B GGT6 PLCXD3 CA9 ADTRP FOXC1 PGA5 AKR7A3 GATA5 THY1 EPN3 CHP1 SERPINE1 CLDN7 CDH2 RGMB ADH7 GHRL FBXL13 LIFR CDK11A VSIG1 GKN2 CAPN13 KCNE2 HOXB7 KRT17 TMED6 OSBPL7 CKM TFF1 TMEM158 TNFRSF17 GKN1 ALDH3A1 REP15 COL4A1 ORM2 CAPN9 MMP11 KCNJ16 RPS4Y2 ENTREP1 ALDH6A1 ZBTB7C AKR1B15 AQP4 ADHFE1 PTGR1 TUBB3 MYRF SULT1C2 ECHDC3 NKX3-2 DNER CKMT2 SLC2A12 DRD5 CLIC6 GPT2 CYB5R1 SLC9A2 RAB11FIP2 CAMK2N1 CXCL17 RBM47 CHRD ATP4A FAP ADH1C UNC5CL VSIG2 KCNJ13 APOBEC2 HABP2 PHF13 RAB26 GSTA1 THBS2 IGFBP2 HPGD MSLN PROM2 PDGFD HDC SH3GL2 FGA NQO1 POU2AF1 SOX21 CYP2C18 CDK12 NPY LIPF CDH3 TFF2 PTGDR2 BGN ZNF385B MRGPRD XYLT2 SCNN1B AKR1B10 CCKBR ALCAM CKB GSTA2 RPRM MT1G CYSTM1 SLC12A2 GCNT1 YME1L1 PGA4 ATP4B TMPRSS2 RNASE1 TMEM171 SULF1 ALDH1A1 PKDCC ARPC1B GC FAM3B NFE2L2 CDA SLC60A1

Column: JCMM-22-5743-s006.xlsx-GSE27342-Gene
Caption: normal samples. Significant DEGs were then filtered out from each GEO data set (Table **S2**)  Click here for additional data file
Genes (609): NOX4 PI3 AGT GPER1 MUC12 ETV4 ARHGAP11A CLDN7 RERGL SPC25 UGT2B15 FMO5 TPX2 BRCA2 CYP2C18 AKR1B10 TNFSF15 TCN1 SERPINB5 GPX3 PPP1R3C RAP1GAP ERCC6L CIDEC STIL OLR1 RDH12 GTSE1 FCGBP KCNJ15 KLK11 KIF18A SLCO1B3 CWH43 ADTRP PGM5 C7 FBXL13 CDC45 APOE FBP2 ORC1 BSND ALDH3A1 COL12A1 VSIG2 CCL20 PPP1R1A NCAM1 CD36 TIMP1 WNT2 PLA2G7 FGG DIAPH3 COL5A2 KIF20B HOXB9 CDCA2 MAP7D2 SEMA7A CRYBB1 NUSAP1 GC CDH11 CHI3L1 PLA2G2A GPR155 LYVE1 CT83 MT1M CCNB2 CCL3L1 AKR1C1 CDX2 ALKAL1 RAD51AP1 SULF1 PRR4 FNDC1 EFNA2 MDK GPA33 PDK4 ESRRG RUMY4 IQANK1 FGF14 NKX6-2 KCNN2 SCNN1B H4C13 SSTR1 KRT23 TDO2 LIPF CLDN3 MUCL3 PDILT DMBT1 CXCL11 SLC5A5 PLAU AOC1 H2BC14 UHRF1 MGAM2 ABCB5 DLGAP5 KIF22 CNTD1 SULT1C2 PGC AXDND1 KLHDC9 HOXA13 TNS4 HMGCS2 TTR TMEM100 CEACAM6 MT1A KRT20 ASPN GRIA4 RARRES1 H2BC13 PDIA2 HOXB13 SYNM ORM2 KIF14 MMP13 NUF2 IRX3 SPINK4 TRIP13 LIPG B3GNT6 PI16 ATP4B SOSTDC1 CTSV FAT3 H3C2 SPAG5 CHRM2 PRRX1 MSGN1 KLK7 SULT1B1 XRCC2 CDKN2A PLCXD3 MELK LGR5 GKN1 CXCL5 NTRK1 FABP4 MSLN C5orf34 CCDC197 HBB KIF11 PRC1 NETO2 FHL1 AKR1C2 KLK6 SLC2A12 CIP2A WNT5A KRT7 APLNR REG1A ATP4A THBS2 CXCL1 ASB5 CLDN1 PRAP1 CHEK1 ZBTB16 VIL1 FAM3B CFD CHIA PDX1 C6orf58 TMEM238L GAL3ST4 SPINK7 CLDN18 SERPINB2 DKK1 SULT2B1 MAD2L1 STEAP1 CLRN3 SLC9A3 EFNA3 GPRC5A KIF4A BUB1 BGN CAPN13 SGO1 RTKN2 SPINK13 ZNF367 POGLUT2 GSTA1 ATAD2 FAR2 CLEC11A CDH19 CDC6 GGH FUT9 GSTA3 RFC3 DPT MMP1 ELAPOR1 CCN6 AGMAT PGF CCL18 GSTA2 PRR11 TAFA4 EPHA7 H2BC11 PSCA INHBA FSIP2 BUB1B KRT6B C16orf89 H3C8 CTHRC1 MYBL2 MT1X GCNT2 PSG6 STK31 PMEPA1 DES ANGPTL3 ADIPOQ SFRP4 TFF1 CPA2 LIPM NUP62CL RCN3 SCUBE2 GSTM5 CHGA FRRS1L MUC6 CCNA2 TRIM15 SST ESM1 TYMS FOXM1 APOBEC3B CPS1 CXCL9 FANCI CEACAM8 APLP1 UBD MT1E CAPN9 RNASE2 PRSS3 CPXM1 CLIC6 MAMDC2 FANCB SCN7A UGT2B17 ATP1A2 NCAPH VIP SBSPON PGA4 TNFRSF12A MIER2 CXCL17 LIFR HOXC13 MUC19 ECHDC3 RSPO2 COQ3 C4BPA TMT1B PODNL1 RAD51 CXCL10 STRA6 SLC60A1 UBE2T PLIN4 MSC PLAAT2 GCNT4 GFRA1 TIMELESS ANLN SLC6A14 ATP13A4 HELLS ASF1B MAL CCNB1 PBK CDK1 ASB11 COL5A1 CHRDL2 ATP11A FKBP10 COL10A1 COL1A1 CCDC154 MMP11 ENHO UPK3B HEPACAM2 AURKA H2AC4 LUZP2 SPTSSB KIF23 ASPA MYB CEP55 LZTS1 CCKBR FXYD1 EPYC E2F7 HKDC1 DSC3 PAIP2B ECRG4 ADH1C PRSS22 MSR1 TOP2A TICRR TTYH3 ETNPPL ASCL2 TRIM29 SH3GL2 CCNE1 COL11A1 SLC19A3 CYP2C8 RANBP3L CDH3 ASPM HOXB6 GGT6 CXCL8 MFAP2 SLC2A4 AQP4 DIO2 ANXA10 KIF15 APOBEC2 PRIMA1 SLC26A7 AADAC COL8A1 CDCA7 SERPINB3 PCLAF ACER2 HOXA10 TREM2 PARPBP REG4 SERPINB4 TNFRSF11B CA2 MT1G ADH1A COL1A2 PLK1 ADH1B GUCY2C LTF MRPL20 TRIM50 CLDN4 CDC20 ADHFE1 ATAD5 DEPDC1B ADORA2B LAMC2 C1QTNF7 PIK3C2G LAIR2 KRT80 F2RL2 POLQ CLDN2 TM4SF20 SLC39A5 OLFM4 IFNA10 KCNJ16 REG3A HTR1B GJB2 PLEKHS1 ZNF430 DDIAS MT4 MISP RRM2 IL23A DNAJC9 ENTREP1 EGFL6 LYPD6B PPM1N PCOLCE2 SCGB2A1 DSCC1 EXO1 P4HA3 RTEL1 NPSR1 CDT1 CDCA5 CRABP2 BMPR1B ACHE CNTN1 MTCL3 OIP5 SLC9A2 CKMT2 POPDC3 FAM177B MCM4 ADAMTS2 H2BC17 DDO ANGPTL1 SPSB2 FAP SYTL5 F2R ADAM12 BHMT NCAPG MKI67 IL1A ADRA1A CCKAR SKA3 LILRB4 SPP1 HSPB8 DTL SNAI1 GRIN2D KIF2C CENPF HOMER2 HSPB6 RBPMS2 VSIG1 TMED6 GHRL GINS1 CDCA3 ACADL SERPINH1 SDS SLC1A2 THY1 OLFML2B CST1 HOXC11 ADH7 LOXL2 SAPCD2 GHR PLP1 KCNE2 MMP12 CCDC54 DNER AKR7A3 NRG4 HOXA11 SCNN1G MYOC PHGR1 DEFB119 OR10X1 CKAP2 AURKB LEFTY1 DSG3 DEFB128 REP15 CEACAM7 VEGFD CASQ2 FOSB CA9 FCGR1A TFF2 BCAS1 WDHD1 UGT2B4 CHRNA5 SFRP1 SLC16A13 SULT2A1 CDH24 KNL1 SLC26A9 ZNF20 UBE2C AKR1B15 LRAT SUCNR1 LMOD1 PRKAA2 PTPRZ1 MMRN1 SORBS2 B3GAT1 RIMS1 TFF3 SOX21 ACSM6 CKM FOXD4L3 FGA LY6E GKN2 SRPX2 MUC17 AZGP1 FER1L6 HLF SLC9A4 MUSK MYH11 MMP7 ITGAX CYP2B6 KIF20A OR56A5 ECT2 MARVELD3 CKB SCEL ALDOB MMP3 SKA1 RPL27 SLC25A4 CDH17 CKS2 CDKN3 ABCA8 GNAT3 CCN4 COL3A1 LEF1 SERPINE1 FAM111B POLR3G CEMIP HPGD PLIN1 PKIB NDC80 UNC13C COL6A3 OVOL1 SPRR2A SLC28A2 ZNF385B PLN HJURP ERO1B NPAS3 DNA2 SLC3A1 ANXA13 SHCBP1 PPP1R1B

Column: JCMM-22-5743-s006.xlsx-GSE33335-Gene
Caption: normal samples. Significant DEGs were then filtered out from each GEO data set (Table **S2**)  Click here for additional data file
Genes (263): PDIA2 SLC9A2 SERPINH1 ATP4A PGA4 CDH17 TIMP1 GPRC5A TM4SF1 RRM2 JUN EMILIN2 PLK1 THBS2 ALDOB THBS1 COL1A1 ARPC1B ADTRP JCHAIN CLIC6 RNASE1 LY6E REG3A GKN2 C16orf89 ALDH3A1 TCN1 CD55 STX12 KRT20 ISLR ENO1 PRC1 AKR1B15 ADH1C ITGA2 KLK11 LTF CKB IGFBP2 GHRL GKN1 MGP THY1 ALDH1A1 CHGA TMEM171 MACC1 TMT1A SST VIL1 APLP1 CKS2 KCNJ16 HPGD CDC20 TFF1 AKR1C2 COL1A2 SMIM11 PCLAF TMED6 ST6GALNAC1 SLC26A9 TMPRSS2 CEACAM6 HOMER2 TNFRSF12A ADA PSCA PLAUR MYBL2 TPX2 TENT5C MT1G CKMT2 MDK MZB1 B4GALNT3 LIPF ECI2 H2BC18 PDK4 CRIP1 SMIM14 OBP2B DEFA5 ANLN PIK3C2G LIFR SLC2A1 TYMS BCAS1 CXCL17 TGFBI ATP4B SLC7A8 FGA AZGP1 RPL39L FMOD MT1A MUC13 CCKAR SLC60A1 CLU CHIA GPR155 SIDT2 PDCD4 ANKRD22 DUOX1 SULF1 CAMK2N1 SLC5A5 CST1 CYSTM1 MSMB VSIG2 FBP2 SLC9A3 PDILT FN1 RGMB PTTG1 MT1E DGKD LUM BGN MT1M PBLD KCNJ15 MMP7 NNT UBE2T CAPN9 CYB5R1 KCNE2 CLDN18 PLAAT2 MRPS17 CYFIP2 SPINK1 FMO5 TOP2A ANXA1 CLDN1 MUCL3 CCKBR CCL20 ELL2 ANXA10 CCNB1 CLRN3 BAMBI TRIM50 MAL SERPINA4 SOSTDC1 H2AC21 IGFBP7 SPARC GPRC5C ADAM28 H4C13 CLDN3 CXCL1 LGALS4 GSTA1 ELAPOR1 MRPL14 SGK1 KCNQ1 BPIFB1 ATP1B3 AKR7A3 SLC25A4 SLPI IL32 TMEM176A TMPRSS4 ESRRG HERPUD1 SFRP4 CDKN3 ASPN CD9 TSC22D3 CLDN4 DUSP1 MUC17 TFF3 LDHB EPN3 PI3 ETV4 COL12A1 IGK SULT1C2 DCXR GPT2 XYLT2 REG1A G0S2 ERO1B TFF2 LDHA ORM2 CEACAM5 HSPH1 PLBD1 PGC GCNT3 COL6A3 CD79A PIGR S100A10 SELENBP1 AQP4 CPA2 GPER1 SPP1 CCNB2 CLCA1 H2AC16 CA9 SLC28A2 PLA2G7 KRT7 CIRBP PLLP COL3A1 IFITM1 SULT1B1 TMEM161B IGFBP5 H3C11 CLDN7 VSIG1 AQP1 SFRP2 GREM1 MT1H CKLF ALDH6A1 H3C2 RAP1GAP PXMP2 FCGBP LAMC2 FAM3B APOE UBL3 CA2 BHLHA15 GPNMB FAM174B CTSB SQLE DPT C6orf58 GLUL

Column: JCMM-22-5743-s006.xlsx-GSE54129-Gene
Caption: normal samples. Significant DEGs were then filtered out from each GEO data set (Table **S2**)  Click here for additional data file
Genes (1617): PLN CD46 LPIN2 H1-2 S100P PIK3AP1 RND1 INSC ANKRD22 ZBTB3 GPC6 AKR1C3 ACTC1 FOSL1 HYLS1 MGAM CSRP2 PLEKHO2 KDR CFHR1 MAP1LC3A PRKCSH CCL19 MLF2 ITGB2 FAM3B LOC389831 ALDH1A1 PEG10 CHMP4C GLIPR1 COL5A1 SERPINA3 EHHADH DISP2 SLC16A1 FBP1 RASSF2 NIBAN1 PODN GALNT5 SLC7A5 DOP1B KLRC2 AEBP1 RARRES1 CLPTM1 FLNC IRX3 RAP1GAP2 PGAP4 ZEB1 BICDL1 RHOF BANF1 MGP RETSAT ABHD17C SEC14L5 C1orf198 LNX1 ADGRL3 B3GALT5 GPA33 ENPEP LAMC1 COL12A1 GYPC OTUD1 GAS2 PSME3 NSUN6 STAT1 FRAT1 CCDC125 BMP5 NNMT CCT2 AXDND1 PLTP LY6E CSGALNACT1 TNNI3K ALDH3A2 CCND1 C2CD5 DHRS7 MAL2 CRYAB DR1 ITGA7 PPIP5K2 ADAM28 KCNK5 CCDC80 CCDC186 CCL2 COPG1 TBC1D32 CCDC134 F2RL1 GHDC OASL PRAF2 AP1S2 LSP1 ANGPTL2 AGR3 CH25H ETNK1 KIF21A COL8A2 PTPRZ1 HOXC10 PFN1 FSTL3 SVIP C3 MATCAP2 NAPA NOL4 ATP4A PSCA TRIM31 CENPB ENTPD5 KRTCAP3 ATP2B4 DOK5 MYOCD OLFML2B DQX1 WNT2 SLIT2 SPARCL1 OS9 DEFB1 CORO1A PPP1R14A BARX1 MS4A7 SMAD7 PFN2 DEGS2 SCG5 PECAM1 NRK SPOCK1 HOXC9 C1orf116 CD69 GEM NRIP1 CYB5A CD200 SLC1A3 SULF1 TLCD2 RAMP1 RAD23A SOX2 BLVRB MMP9 DSC2 TMEM45B NCKAP5 MAF1 GPR65 RASA2 ZNF823 SELENBP1 TOX3 ACTN1 ASS1 KRT17 SMIM3 NR3C2 KLK6 ADAMTS12 APOBEC1 ELK3 CXCL17 CARD6 MUC5AC PDGFRL HNRNPL COL10A1 A4GNT NHSL3 DUSP14 RHBDF2 PROSER2 AP2M1 FKBP1B TMEM171 KBTBD2 C1QB GFPT1 LRRC32 COL16A1 IGSF9 TMEM238L RAB27A PDZRN4 TMEM158 COX7A1 RHBDD2 HHIP CXCL8 GPT2 ASCC2 VSIG10 ADH7 GALNT7 LDHD AKR7A3 FKBP8 CHGA SULT1B1 RGMA MYH10 CLCA1 MMRN1 CST1 CYP4F3 MEOX1 PRSS16 SYT16 PTK6 MGST2 TSPAN4 IFI27 SRPRA ARHGAP42 ZCCHC24 BCL2L15 TMCC3 SMPX ABCC5 COL6A2 FSTL1 PLAGL1 ENG MST1R GCG NTS CAP2 SCNN1B PRELP CSF1R CHAC2 KCNJ15 ABAT ITPKA C5AR1 KBTBD7 CORO1C PCOLCE SDR42E1 HGD KCNK6 STAP2 COL4A2 CTNNBL1 PPP3R1 TCF4 TEAD4 HYAL1 NIPSNAP3A IL10RB S100A9 INS-IGF2 UCP2 CASP6 PSD3 TREM1 TJP3 TLN2 REEP1 SLC41A2 PPARG CLINT1 LMO4 CCL28 TMEM92 CRIP2 AAAS HMOX1 FMO1 OCLN STK32B ABHD3 CXCL9 OLR1 RASL12 GFPT2 SLC44A3 SLITRK6 ITGBL1 TUBB2A DENND11 SPSB1 EYA2 CHI3L1 GATA5 DSP ARX PDZK1 SRGN C8orf88 ADIPOR2 TNFRSF17 SUGCT MYO5B C3AR1 DYSF CCDC68 GAREM1 ZNF785 ACVR1C DNAJB5 MYO1F PALM FBXL22 PDLIM3 NMUR2 RHOB CPA2 CAPN13 AACS NR1D2 ALDH2 PLCB4 NINJ1 ECRG4 PPCDC SLC60A1 PPP1R18 PCSK1 LILRB3 FOXC1 HIGD1A GLT8D2 UPK1B ADAMTS2 CPNE3 CLDN10 KCNN4 ZNF630 CYB5R3 RAB27B BSG PROM1 ZNF654 SLC38A11 ANKRD40CL TNFAIP6 NOSTRIN CYP2C9 EBF1 NAMPT EDNRA PLA2G2A MFAP5 NKX6-3 PPID PPFIBP2 HTRA1 TGFB1 SWSAP1 PTPRN2 ADAMTSL4 LAMB3 TMEM220 HIPK1 CYP4F12 VIM PPP1R1B ACTA2 CTF1 AIM2 SULT1C2 LRRC66 LOC100652777 PIP5K1C ENTREP1 MEIS2 TCEAL2 GTF2I SPHK1 C1orf216 MAMDC2 FOXA2 DUOX2 NRXN3 EGR2 DHCR24 SERPINA4 SLAMF6 CRIPTO3 C6orf58 SELENOM PI15 CXCR4 VCAN C1S KLHL23 ACTG2 PBLD SLC28A2 CYTIP BICC1 NKX2-2 COL6A3 CENPK HOOK1 MTTP TFF2 IMPA2 C1QA CPT2 ACER2 LGALS4 PIK3R1 CEBPB TNFAIP3 MLPH SYTL2 PGCKA1 NECTIN3 SLCO2B1 ADISSP CDH3 TACR2 FCMR ZNF521 FXYD6 EPB41L4B CHPF PLEKHA7 ERICH5 EDN3 DDR2 FAM135A C6orf132 SGK2 TMEM128 RERG CD248 TIMP1 CYP2C19 SATB1 SYTL5 NECTIN4 ABCG1 MMP19 SCGN SLC35D1 UGDH KAZALD1 ADGRF1 SLAMF8 SLC1A5 SESTD1 HCK CDHR2 GAN ANGPT2 MYC MUC6 GPAT3 MANSC1 GASK1B CSTA GKN1 PXMP2 E2F8 GAS7 FBP2 GPR183 ZBTB16 CD99 PDIK1L THEMIS2 TRIP10 ACOT4 MBNL3 ARHGAP32 BTBD2 HMCN1 MXRA5 TMEM266 EPN3 BAG2 BEX5 LTF TUBAL3 LYPD6 CYSTM1 FADS3 SLC44A1 CRACR2B NRP2 CDC42EP3 MS4A4A SERPINB9 HES4 HEPACAM2 SMPD3 C3orf52 LMAN1 OLFML3 BCO1 DGKA PCDHB16 EGR3 CRISPLD1 RDH12 FRK MFSD2B FAM110C NMU PLEKHA6 CMBL EPB41L3 CEBPD PTPRH H3C6 ZSCAN16 GLDN SYNC APOC1 B4GALT4 DDX17 OSR2 IGSF8 FIBIN C19orf33 ATP8B1 LRBA CTSD TIMP3 HPGD CD14 CDC42EP1 TRIM74 LTBP2 COL11A1 CASQ2 CPLX1 CD86 APOE SOX18 MACIR KCNE2 KCTD12 DRAP1 PPP1R36 FGFBP1 C9orf152 ASAP1 PLD3 CST4 CD163 NDUFC2-KCTD14 MIX23 TMEM214 ZFPM2 TPSAB1 QSER1 HCLS1 FZD5 PRRG4 ENTPD1 MMUT NOTCH3 SET HSPB6 RAB31 MYRFL ZYX SEC24D CA9 RALGDS ENPP6 NR1H2 GJA4 HLA-DRA NRG4 MAGEA6 HOXB2 PLEK PLSCR4 MCU PAIP2B TTYH3 H2AC6 LAIR1 INMT FLNA RAMP2 SERPING1 FGR KLF4 ANKRD29 BCAT1 CCL8 TNC GRHL2 SYNPO2 DGKD SLC35A3 BAG1 ATP10B VAT1 AKR1C1 DUSP2 PIERCE2 FOXA3 CPVL GMDS CTHRC1 NR4A3 ADGRF5 IDO1 NUCB1 FMNL2 TRAF3IP2 CIDEC RTL8C ESRP1 SELP ADIPOQ DNER GXYLT2 APOD TM4SF4 CCR7 SPINK5 REG3A SACK1E GRINA CFL2 BCAR3 HSD17B2 ALDOC RHOQ TTC13 FN1 SELENON ITGA1 AKR1C4 MAFB KRT8 MYO10 AAMDC ZFP3 ECM1 ITGA5 SLC67A1 CALU STX5 ZNF813 CXCL14 COL5A2 INHBB SPP1 TPD52 CS GRTP1 ZNF112 HHEX NCEH1 ANO5 NME4 G6PD LIPG FNBP1L SERPINA1 VEGFC EVI5 EMP3 IFITM3 CDK4 MUC1 PLEKHF1 BTC PLOD3 SOWAHA SCG3 TAF1A PLGRKT SNX27 NQO1 SBNO2 CLIC4 GAL3ST1 F8 MUCL3 VSIG1 CYP2J2 FXYD5 RASEF MFAP2 POU2AF3 MTERF2 ASPN SLC4A2 AKT1S1 CAVIN2 CAVIN1 TPM2 IL18 TCEAL7 PLAC8 CYP1B1 SMIM24 CD79A ADCY3 ZBTB34 RNASE4 SH2D2A CALD1 SOCS3 PCLO DEPP1 GC CFAP44 CLDN1 SLC6A14 PTGR1 SLC25A20 GPSM3 SLC15A3 SPATA6 VNN2 TM6SF1 QSOX1 GNB4 SYNM FAM162B FBN1 SLC20A1 MYH11 EFEMP2 FBXL4 MEDAG SORBS3 MAOA PMEPA1 PTPN20 MMP3 MYADM DPYSL3 PDE3A HINT3 GRAMD1B PPP4C RAB37 PET117 BICDL2 TST RAB23 ASB5 OAS1 LOXL1 RDH5 PCGF1 TESC ACKR1 UBL3 MYOC PRR15 THRB TNFSF4 PLEKHA2 CCDC142 CHPT1 IL15 FOXQ1 MMP12 HOXB7 KCNJ8 ABLIM1 NUDT12 TLR3 IL32 SYTL4 DNAJC22 FOS EMILIN1 NOX4 LGALS1 DDX60L CLDN3 RNASE6 CYP2B6 MDK GLCE MS4A8 MAP1B NPW PAX6 STRN4 UMAD1 PRDM16 COL8A1 FMO5 FRMD3 CNTNAP1 UGT1A3 MMP7 GIP IRF3 PLK1 ACKR4 CTSK NICOL1 COL14A1 COL5A3 PRELID2 MBOAT1 THBS4 SELE ZNF708 ZNF423 DUSP4 GSTM2 FERMT2 KCNK10 BOC EPS8L1 TCN1 ZDHHC23 CRIP1 SLC16A5 TYROBP KCNMB1 CCNDBP1 CNN3 MAPK13 TNS1 GDA TOM1L1 SYT4 GUCA2B SRGAP2 LMOD1 RHOH LIF SOSTDC1 UGT2A3 CTSL ZG16B CLEC11A GPI DPYSL2 FANK1 PLEC AKR1B10 USF1 TPSB2 TMEM163 NEXN TENT5B ADGRG2 KBTBD3 UXS1 GABPB2 SLC6A20 SF3B4 GYG1 ATP4B CHI3L2 MFAP4 MPZL2 CASP7 SST LAIR2 MS4A1 ID1 LRRC70 DHRS9 CHGB LCP1 IL6 ZNF468 SCIN C11orf96 ANXA3 SLC39A11 SLA GSTA1 SCGB2A1 GPX2 ERAL1 MYO5C RASSF10 C12orf75 STOX2 SFRP1 FBLN2 TNFSF13B ARFIP2 CCL4 ACSL3 CXCL6 MYLK JUND PPP1R15A PEX11A MAPRE1 IFITM2 ADTRP CLEC5A SLC43A3 GNAI2 FRMD6 HACD2 MEF2C SALL4 FPR1 AGO2 IQCJ-SCHIP1 PTGS2 OTC PEA15 RBM42 REG1A GIMAP4 SPARC PDGFRB RSPO3 IDH1 PLXDC2 G0S2 JCHAIN TSPAN5 KCNJ16 ARSJ KLHDC7A ISG20 TMEM125 FABP4 MYO1A ENTPD3 SLC44A2 LOX CNTN3 MSRB3 FKBP5 CHRDL1 IGFBP4 NEUROD1 MLLT3 CPNE2 SLAIN1 NMT2 SHANK3 ELOVL6 BTNL8 ZNF223 PLLP WASF1 TTC7B SYNDIG1 MAP7D2 CLTRN SLC2A10 PPT1 SYNJ2BP-COX16 FPR3 FNIP2 BCAS1 KCNK1 LY86 CSRP1 GET3 LYVE1 IFNGR1 ORM2 SH2B3 BNC2 COMP RNF128 PLAAT2 GDI1 PUDP SPTAN1 VGLL3 SMIM14 CDC42BPA MAPKAPK2 RAC2 DDX60 PMM1 TMEM119 COL4A1 CD34 HSD3B7 THY1 VIP RGS2 TMPRSS3 ILK IL1R2 C16orf89 AOX1 TRIM28 CYP2C18 INAFM1 NID2 BRI3BP AQP9 TMEM38A IRAG1 ZNF652 S1PR1 UGT8 RASSF6 UNC5CL FUT4 ELAPOR1 MIA CHN1 ANGPTL1 PLVAP PLS1 RENBP SH3RF3 NXN UGT2B15 PNPLA6 SDR16C5 JUNB SULT1A2 HSPG2 TPP1 TMEM14A TWIST1 CKMT1A CITED2 BDKRB1 HSD11B1 MAL CDH11 PLA2G2D SPIRE2 SPI1 CCN1 BTG2 CXCL13 TNFAIP2 COL6A1 TMTC1 LPCAT4 AGTR1 UGT1A1 SPINK2 TFCP2L1 KLK10 KCNJ2 WWTR1 FABP1 FKBP10 SLC16A4 TRAPPC1 CPXM1 ISM1 ZFP36 SACK1D LIMA1 CPXM2 GCNT1 SH3BP5 ARL14 SLC2A3 TRIM16 ME1 GDPD5 USP54 SPMIP4 THSD7A DMPK BCL2A1 MXRA7 CILP PRPF39 LIMS2 SCAF1 HS3ST3A1 ERLN COXFA4L3 NUMB CD3E SACS F5 PTPN3 SHTN1 LTK CD74 AQP1 CXCL1 JAG2 GBA3 FDCSP PGC TMEM144 RARRES2 RASD1 XDH CLEC1A SAMD13 ALG3 THBS1 TSPAN1 ANKHD1 GIPC2 BGN TREM2 DBN1 G6PC3 S100A8 ANG CALCRL RNF183 COCH CEACAM5 VMP1 TNFSF10 VSIG4 C1QC CXCL12 GRAMD2B TUBA1A MLLT11 LRRC31 HCAR3 NTN4 GRAMD1C ERMAP CRYBA2 GATA6 TGM2 ZNF331 TTC39B NDN CD72 PKIG IFITM1 PHYH SNX10 PTGIS HOXA10 CWH43 COL3A1 ADRB2 ZFAND2A RHOJ MSR1 PYGL PGA4 NME7 PAQR8 SOD3 TIMP2 CALCOCO1 BCL2L1 C1orf54 PROS1 AHNAK2 ANXA10 ISLR INAVA ZNF211 STING1 TUBB6 BCHE GSTM1 PARVB GDPD1 GCA P2RY13 IGF2BP3 SAMD9 EAF1 FILIP1 MN1 CHRDL2 GM2A FUT9 TFF1 C7 FMO4 GPX8 CD81 CNNM4 IGFBP7 AXL GPR39 TRPS1 TMC4 GAS1 GSTZ1 TMEM176A TRHDE FCGR3B SLC16A9 MAGEA12 BRSK1 CCR1 ZCCHC8 PTPN12 COMTD1 RHBDL2 WASHC4 FNDC1 PIWIL4 CLIC3 C6orf141 PWWP3B TGFB1I1 JAM3 SLC7A11 PDE4B LAMA5 ASPHD2 DIO2 TREH CLEC14A SULT1A1 SCG2 TSPAN15 ARHGEF37 GCKR NAPEPLD STEAP4 AGR2 SCRG1 SLC45A4 PPP2R1A PLEKHO1 SHH LY96 KLHDC3 GALNT12 LIAS HEYL MAZ EEF1A2 NR1I2 FBLN1 BLNK FOSB PIK3C2G AMPD1 SSTR1 CNN1 ACTN4 EGLN3 PLXNC1 FOXA1 ERI3 IFI30 CLDN23 RHOBTB1 GSDME FHL1 TMEM176B NR4A2 PPP1R14D VAMP8 SULT2A1 VSIG2 TM6SF2 PLXNA2 ATP7B TMED6 CXCL2 CGN CCL21 GKN2 GGT5 RBPMS2 FAHD1 PTPRF SLC2A14 GP2 PKM ARHGEF28 BAIAP2L1 STARD4 TM4SF5 TP53 PANK1 COL18A1 HOOK2 MRAP2 DUSP1 MAGI3 BHLHE40 MEP1B CDH5 PDGFA PGRMC2 DENND5A CRIM1 VILL ASB2 SPINK7 ELF3 HSPB8 UBXN11 GPNMB ZNF662 FSCN1 MSL2 AOC3 OGN CCDC85C LCOR SMIM22 RAB40B CST2 ADH1A ANAPC2 CSF3R GSKIP DCPH1 COL21A1 STT3A EGR1 IRS4 KLK11 GJA1 PNPLA2 PTP4A3 ESRRG IFI16 COL1A1 COL15A1 PSAPL1 GBP3 NUCKS1 FXYD3 UHMK1 ARHGAP12 ZG16 DHX9 ADAP2 PDLIM7 DAPK2 VSTM2A TBC1D8B C6 SEPTIN11 KLB ERO1B ZDHHC11B ACE2 IGF1 SH3RF2 ASB8 B3GNT3 DHTKD1 BMP2 AMFR GALNT6 SIDT2 FCER1G PLIN4 IGFBP6 IL7R HLA-DPA1 SMOC2 NONO GREM1 CHKA LUM PTGDS ALOX5AP MNDA CHUK ALKAL2 MB21D2 P3H1 LPL MRGPRF CXCL10 TRNP1 CENPV CLDN18 FBLN5 ENC1 FEZ1 SIX2 SGSM3 SLC67A2 F2RL2 GZMK DAZ4 NPIPB15 GUCY1B1 CLMP SUCNR1 PHACTR4 CORO2A ALDH3A1 HSP90AB1 MARVELD2 RGS1 LST1 PIP4K2C SPTSSB S100A14 STX19 SRD5A3 C4B_2 FAM221A SERPINF1 GGT6 RCN3 CAMSAP3 TENT5C SLC14A1 SMIM5 HLA-DMB MMP28 SMTN FA2H MYL9 GLIS2 STC1 PLPP3 NAT1 LGALSL IL2RG ZNF580 CXCL5 PRRX1 MRAS CAPN9 SLC29A1 SGCE ESAM KRT20 COXFA4L2 TSHZ3 C17orf58 APOLD1 RAB34 HAPLN4 LIPF TAGLN PRUNE2 SLC25A43 MATR3 CES2 SPINK1 EMILIN3 PDPN ZMYND12 CCN2 PRNP DISP1 GUCY1A1 EGFL6 BMP4 AFG2A CEMIP PTPRR ZSCAN4 CTSB EPHX1 BPHL HMGCR CD37 CCDC3 HEG1 ALDH1B1 RAVER1 CD93 BCL6 FXYD1 NCF2 SACK1F FJX1 COL1A2 EHD2 XK ADH1C STYK1 DAB2 TRPM4 DES THBS2 HSPB1 SERPINH1 GAST TGFBI SFRP2 ETFDH CCN4 MCL1 STS IL2RA KANK4 LAPTM5 GNA14 LILRB1 CA4 ST6GALNAC1 S1PR3 C1R PLA2G7 PLEKHA4 MGAT3 CTSE CAV1 HAPLN1 INHBA CAVIN3 RSPH1 GSTM4 SERPINE1 TUBB SHC1 ATP1A2 SALL1 LRP4 CASP3 CAPN8 KBTBD12 CDS1 ODAM OVOL2 DDIT4 LYZ PTGFR ELN TSPAN8 PIR SCP2 CNN2 CXADR AQP11 PIGR S100A12 RFX6 FMO2 CP SUDS3 FBXO32 SLC26A3 MSMB SLPI DSG2 SPAG1 SELL GPD1L SLC38A1 PEX7 PKIB FCGBP HOXC6 SFRP4 CD300LF TMPRSS15 CBR1 PIWIL2 COL17A1 YWHAE ARHGDIB C1orf210 TSPO NAP1L3 AADAC UBE2E2 MRC1 ARRB2 MSMO1 PLPPR4 ADAMTS1 MMEL1 OMD FAP OSMR SLC26A9 AMIGO2 FLVCR1 ICAM1 CD83 INSM1 SFTA2 SULF2 PRSS12 CA2 C1orf162 DOK4 RHPN2 EFHD1 CYP3A5 ORM1 OCIAD2 ANP32E JPT1 PLAU RAB3IL1 MIA2 NKX2-3 LYPD6B ASAP2 ZNF57 CCL3L3 GDPD3 LIPH MPDZ
